Paper: PMC7658535
Source: Rummagene, which extracts columns of genes from supplementary tables. Genes are given as human symbols even where the study used another organism, and not in the table's order.

Column: Table_1.docx-0-Gene
Caption: to reverse transcriptase polymerase chain reaction (RT-PCR) amplification using specific primers as detailed in **Supplementary Table 1**  Click here for additional data file
Genes (13): SIRT4, FOXO4, BNIP3, TRAF2, BIRC2, CHUK, TRAF1, BCL6, IKBKB, GADD45B, CLCN3, SSH1, ATG12
